Paper: PMC10570812
Source: Rummagene, which extracts columns of genes from supplementary tables. Genes are given as human symbols even where the study used another organism, and not in the table's order.

Column: DataSheet1.DOCX-0-Gene
Caption: Click here for additional data file
Genes (24): SH2D2A SERPINE1 TIMP3 PPP3CB PECAM1 PIK3CB PTGS2 MMP2 ANGPTL4 PPP3R1 SPHK1 PIK3R1 PPP3R2 PIK3R2 PIK3CA TIMP1 AKT2 TIMP2 AKT1 MMP9 PPP3CA ACTB MMP14 IL6
